Paper: PMC5270224 (part 2 of 2)
Source: Rummagene, which extracts columns of genes from supplementary tables. Genes are given as human symbols even where the study used another organism, and not in the table's order.

Column: 13059_2017_1156_MOESM2_ESM.xlsx-Common-Ensembl_ID
Genes (241): CD52 C4BPA HBA1 LYNX1 KCNMA1 CA2 PRSS23 ADGRG1 RETREG1 S1PR5 KLRF1 GZMH NEGR1 MS4A1 KLRC1 MDGA1 GSTM4 XRRA1 FGFBP2 CES1 POFUT3 NKG7 RHD AP3B2 DOCK1 HLA-DOB IFIT3 GFI1B AFDN ACTA1 HLA-DQA1 SPARC SLC4A4 PTPRS NMUR1 ZNF415 GUCY1A1 COCH FHIP1A DUSP8 MUC20 NR4A3 SPATA20 SIGLEC11 LRGUK CTSW HOPX DNAAF1 NCR1 IRF6 TUBB8B PPP2R2B MYO16 SYNM LIF DUSP2 ORM2 PAX8 FCRL1 DUSP4 JUP KLRD1 DDX43 SETBP1 AFAP1 PTGDR SLC7A8 ZBTB16 GZMK ANKDD1A HBA2 ERAP2 MYO1D ETV7 TMEM176B H1-0 PLA2G4C MAP1B SPESP1 CST7 RGS1 KNDC1 IDO1 PTPN13 FLT1 ELOVL7 USP18 ASB2 CTSG COBLL1 ITGB3 CLC PROK2 PTGDS TUBB1 FLT3 FMN1 PF4 MYCT1 CCDC122 ANGPT1 FCER1A PRF1 TAS2R41 CD8A PRR5L MSRB3 ORM1 CSGALNACT1 TPST1 CALHM6 PLA2G2C HBB RGS18 TRIM58 PKHD1L1 CAVIN2 S100P ADGRG5 PPBP CMKLR1 OTOF HP PDGFD CCDC184 EGR1 DNAAF11 OCLN CCDC144A LAIR2 LGALSL COL9A3 IL1B TFCP2L1 LIAT1 MLC1 AGAP1 DTHD1 ACP5 CXCL8 SLAMF7 CHRNA5 ATP9A PTPRM CTNNAL1 DLG5 SIRAL2 ITGA9 ASTL THBS1 ELAPOR2 GSTM1 OSM SPATC1L HFM1 COL6A2 OVCH1 JUN ANKRD30BL SYNPO2 FADS2 THNSL2 CPAMD8 TGFBR3 CYB5R2 LGALS9C HPR TAL1 TTC16 ARHGAP42 SCN9A TEK LAMC1 HES1 ERG LMNA BEGAIN PEX11G EFHB POMC ELANE ATP13A4 FCRL2 UBXN10 VWDE C3AR1 CCDC85B FCRL3 GBP7 NR4A1 GSTM3 IL10 EREG ADRB2 GZMB EOMES GZMA PRUNE2 GSTM2 EGR3 F13A1 COL18A1 SLC22A16 LOXHD1 CD9 TAS2R60 GNLY LGALS9B HLA-DQB2 ARHGEF17 SAPCD2 LDHC PLEKHG1 ATF3 ARL4C STON2 TBX21 FCRL6 LEKR1 FCGR3A SAMD3 IFITM3 HOXA5 MAPK8IP1 CD8B L3MBTL4 PLGLB1 CX3CR1 DYNLT5 MTUS1 ZNF215 AREG GJB6 CCR4 RAB27B SIK1 CLHC1 SLC5A11 HBEGF CCR5 MAF

Column: 13059_2017_1156_MOESM2_ESM.xlsx-Common-HGNC_symbol
Genes (248): F13A1 JUN FCER1A LMNA PTGDR UBXN10 MYCT1 CCL5 IDO1 RGS1 CD52 LOXHD1 TBX21 ATF3 OSM SAMD3 FMN1 GJB6 TPST1 RAB27B PROK2 CAVIN2 C4BPA CHRNA5 SLC5A11 PRSS23 ELAPOR2 CCR4 HLA-DQA1 RETREG1 DUSP4 FLT3 CYB5R2 ZBTB16 LIF POFUT3 SYNPO2 GSTM4 HLA-DQB2 SPATA20 ACTA1 SPATC1L THBS1 NCR1 ITGB3 NMUR1 CSGALNACT1 CMKLR1 PTPRS KLRC1 EREG TGFBR3 GZMA COL18A1 ADGRG5 ATP9A MRC1 PRUNE2 FLT1 ORM2 ANKRD30BL COBLL1 ELOVL7 LGALS9B EOMES THNSL2 TMEM176B PRF1 ORM1 SCN9A KCNMA1 LRGUK SLC4A4 MSRB3 PF4 COL9A3 C3AR1 LDHC POMC TFCP2L1 ANKRD20A1 CD9 DDX43 DLG5 TRIM58 NR4A1 ADRB2 EFHB PEX11G MLC1 CTNNAL1 OVCH1 ZNF215 HBEGF SPARC CPAMD8 CCDC184 PKHD1L1 VWDE PTPN13 GZMK JUP ARHGEF17 AFDN DNAAF11 CCDC122 FCGR3A HOPX TTC16 ERG AREG SLC7A8 GNLY SLC22A16 CXCL8 CCR5 PLA2G2C ARL4C USP18 CCDC85B GSTM1 PLGLB1 COCH ANKDD1A GSTT1 CALHM6 CCL4 SIRAL2 CA2 HBA2 HOXA5 IFITM3 AP3B2 PTGDS CCDC144A STON2 HLA-DOB ADGRG1 IL10 CTSG FCRL2 ERAP2 MTUS1 MYO16 HP BEGAIN HPR LAIR2 NKG7 GSTM2 PTPRM KLRD1 PAX8 OCLN S1PR5 CD8B MAP1B DTHD1 TAL1 L3MBTL4 CX3CR1 OTOF ELANE CES1 IL1B DUSP8 FADS2 FHIP1A PLA2G4C TEK GUCY1A1 TAS2R60 GFI1B PLEKHG1 CCDC163 SYNM HES1 PRR5L SETBP1 FCRL1 HFM1 SIGLEC11 ATP13A4 ANGPT1 CCL4L2 SLAMF7 MYO1D LYNX1 MAF GZMB DYNLT5 RGS18 HBA1 SPESP1 FGFBP2 ARHGAP42 LIAT1 PPBP MDGA1 SIK1 MUC20 RHD EGR3 FCRL3 MAPK8IP1 CLC DOCK1 DNAAF1 TAS2R41 AFAP1 AGAP1 CLHC1 NR4A3 EGR1 FCRL6 TUBB1 CST7 ETV7 SAPCD2 LGALSL KNDC1 ZNF415 ASB2 PDGFD ITGA9 MS4A1 H1-0 ASTL PPP2R2B GSTM3 LAMC1 XRRA1 LGALS9C COL6A2 ACP5 FCGBP GZMH CCL4L1 CTSW KLRF1 GBP7 IFIT3 DUSP2 NEGR1 S100P HBB IRF6 CD8A

Column: 13059_2017_1156_MOESM4_ESM.xlsx-Neutrophils-Unnamed_1
Genes (1134): RAP2B GALNT11 CLSTN3 LONP2 FNTB HLA-DQB1 PLEKHJ1 FIP1L1 GUSB STARD10 TDRD7 KAT6B SLC30A1 ARF3 MIEF2 ARMC2 TSR3 CAPN2 RPS25 DGKQ UBXN6 ZNF264 TRPS1 XRCC3 NDUFA2 LRRC8C EFR3A RPL32 BLTP2 MAF1 ARF6 MXRA7 FRMD8 RNLS PRG4 SEC31A MAT2A MRPS15 TTLL11 FAM133B C9orf40 NAA15 LRWD1 AFG2A UBE2W SLBP RFXANK UBE2D1 OSGIN2 HPD TUT4 JTB DDX18 NKX3-1 MFNG ELAPOR1 POLR3H USP39 LYSMD2 USP48 SIRT2 ZMAT5 HILPDA TIMM29 MED1 MICA GLRX IFI44 ALOX15 UBE2L6 PRCP NSUN3 RNF185 LY6E RBM15 EIF2AK1 PDZD8 SLC25A51 ZCCHC2 FLVCR1 RACK1 ZNF254 NCLN IK CRACR2A KCTD20 UGGT1 AP4E1 IPO4 CYBA RAB7A TMEM192 HEXIM2 SCARB2 ERCC1 SRP72 ZYG11B SIRT6 PCGF3 NARS1 ITGA4 ZNF708 MT-CO1 PHKB TRIM37 GNGT2 SANBR PTPRA FBXO39 GFUS PRDM4 HSP90AA1 ZNF107 MSRA FOCAD CD2 NDUFS8 CSPP1 COQ8B MED25 SOAT1 KLHDC8B MRGBP SRSF5 LSM14B FKBP15 PPP1R12B NFATC3 CYP2R1 RPS14 CEP104 ALYREF POP5 ALCAM EEF1A1 RABGEF1 ANKRD17 PAG1 TMEM205 GON4L PSENEN CPT1B UROS GPT2 APOL6 CARD19 GALNT7 RETREG3 RRAGC LMNB1 KLHL5 COA4 TFG PSMA7 DNAL4 PSMD4 TMEM106A SMARCD3 LPCAT3 TEP1 NUDT16L1 LRPAP1 ABHD1 DTX4 ZFYVE1 MX1 BRD10 C2CD5 VPS13C CD44 CYREN SMARCC1 PKN3 TMEM170B EXO5 PLEKHM2 EMC1 PIK3IP1 RPL7 DNASE2 PNPT1 NELFB CNOT4 ZNRF2 TSEN34 KIAA2013 ZSCAN30 CCND2 UPK3B KATNBL1 ZNF485 MTMR9 IQCC NAXD AP3M1 POLB KDM2B TCHP SLC24A1 CACFD1 OTOA MTAP GPX3 TSC1 YTHDC2 CMTM3 EYA3 ZNF487 ARRDC4 ITPR1 PCM1 GOLGA8A BBC3 PHKG2 PIGX OGFR PXK TAF8 ZNF419 TCF25 CYP51A1 JMJD6 ANGEL1 CIITA TMED8 STRN PRDX5 ORAI1 PRKDC C6orf47 KIAA0586 PRR3 DNAJB2 PGAP2 XAF1 POLR3G CHRNE XTBD1 TNFRSF10B TMEM106B TBCB UBAP2 POLD3 WHRN SPART HNRNPA0 DLEC1 IRF2BP2 SLC35E4 HAUS4 MAGOH LIG3 PAM MAD2L2 THUMPD3 CHMP1A HNRNPA1 SEZ6 AURKAIP1 ACOT13 MRPS27 PTPRN2 ARPP19 RRM2B ZCCHC24 SGPL1 ZNF211 NAP1L1 MTFR1L ENTPD7 ZDHHC13 ABHD17C BBS4 MBTPS1 UBE2M PARP12 UPP1 HMG20B SPTB PLEKHO1 RNPEP CSNK1G2 ZNF641 VSIG10 TMC6 PDE6G EID3 OCEL1 SHPRH SP100 RPA2 VPS18 TMEM165 GRPEL1 ARRB1 SYNJ2 CD4 GSTK1 XPO7 RALGAPA1 ZNF250 PKN1 PKP4 WDR11 TMEM123 ATP5IF1 DOCK9 TSLIG3C QPCTL AKAP11 GRK5 MRPL16 ZNF737 SPCS2 RPL23 CNNM2 ZNF282 RFWD3 CALML4 DUT DAPK3 KLHL6 ERCC6L2 UBE2E3 ZNF518B ETFBKMT KSR1 FRMD3 HNRNPDL TRA2B MCM5 ZNF398 LGALS8 BMERB1 MIX23 POLA2 CPTP SPTBN1 LAPTM4A GTF2F2 SQSTM1 RFC1 TMEM250 DNAJB9 TNIP2 GSR CFD PKD2 SYNE1 DXO ANKRD42 CEP295 MYEF2 ZNF354A ERBB2 UTP20 LSM12 BCAT1 PPP6R2 PFDN6 TTC19 GCH1 C2CD2L ARFGAP2 S100PBP SLC67A2 CTNNBIP1 PIAS2 BEND3 MLLT10 ABHD17A TAF2 TCEA2 SGMS1 CMTM1 TREX1 DRAP1 CCM2 AP5Z1 USP10 TASOR2 YBX1 HS2ST1 PPP4C CCDC28B PRICKLE4 IFIT1 VPS53 CHMP6 KAT8 PDE6B NAA30 MPP7 ZNF3 CCDC112 ADAP1 ZFR MT-CO3 SSBP3 PTRH2 HTRA2 H3C15 FADD JADE2 IFFO1 CLK4 ERI1 PTMA PNO1 SPATA2L MDM2 SLC16A5 BOLA1 VPS41 SPSB3 COQ10A PARL LAMTOR4 UNKL MAP3K13 DUS2 FANCI TJP2 OAS3 EML4 ECD POLR3D STK11IP DDB1 GLRX2 EXT1 EIF4A3 ARHGAP19 UBE2D4 MAPRE3 MAP3K12 COQ2 DTNBP1 WSB2 ABHD8 PAQR7 DNMBP DDX21 DYRK2 BACC1 HYCC2 CSTB MPI SLC45A4 PRSS27 TIAM2 RMDN2 B9D1 UBXN11 ATP8B3 APOLD1 AP1S3 EFCAB14 NELFCD PMM2 DTYMK PLAA FAM174A CHCHD2 MYCBP2 GRIN3B SLC39A11 OPA3 ATP2B4 RUFY1 HLA-DMA CISD1 C11orf71 TAF5 PPT2 B9D2 UBA52 DPY19L3 SPRYD3 HERC6 ISG15 TMEM120B CBX8 RHOT2 TAFA2 CLSTN1 MRPS25 BANP GPX4 ANAPC1 GALC PLGLB2 GCNT2 NSUN4 KPNA6 ZFPL1 DYNC1LI1 REV1 TPT1 SAMSN1 ZNF789 ZNF787 AEBP2 RIF1 IAH1 NPRL2 CHAC2 TWF2 TFAM TIMM10B KIF3B RELB FAM89B FOSL1 ACSL5 MOB3C TATDN3 LY75 NAGK DNAJC10 ZNF721 TCFL5 GBE1 TRIM11 KMT5A CNTRL C4orf33 ACSS2 RPS27A PEX16 PPCDC MBNL1 PPP2R5A CSTPP1 FAAP24 SS18 HEBP1 FBXW5 SLC25A1 SGPP1 HORMAD1 STUB1 PHF11 TMEM223 CLDND1 CBX1 PSMA3 ARIH1 KPTN THUMPD1 ZDHHC20 ST7L NDUFB10 TMX3 ZBTB39 NUCLEOLIN AMDHD2 QSOX1 DHRS7B NDUFB6 SLC39A6 M1AP DYM PEX7 MIA2 EIF2D SNRNP25 GEMIN7 DHODH GPATCH1 LNPEP NELFE TRAF3 GPR157 DDHD1 SETD9 PRORP AP3B1 SATB1 TMSB10 CLTB HMGN4 NLRX1 TAX1BP3 GAA STIM2 SPINDOC MEF2A COPA IKZF5 TXNL1 ZGPAT PRP4K NUP88 MAP2K6 HDGF MOB3B EID2 RUVBL1 DMTF1 IDNK FAM185A ATP6V0B GPR108 TPCN2 ANKRD28 NAPRT CEP170 CASP2 IRGQ OTULIN STAR RNF144A FCMR RTP4 XRCC6 RPL21 TIMM10 VIRMA ERO1A ZNRF1 TMEM63C SIVA1 STARD3 ADAM17 ACADVL NMRAL1 DNAJC1 PLEKHA3 ADRM1 EPN2 IPMK NXN H4C16 DOP1A TMED1 PODXL RPS27 ACTR1B LRRC34 ANKRD9 PCSK5 ARB2A ANXA9 PIGF LAMP1 METTL23 AGPAT2 RAB11FIP2 WBP4 THAP9 FAIM TFIP11 UHRF2 GPX1 DNAJC25 ATP6V1C1 SWSAP1 CCND3 S1PR4 MICALL2 FBXO36 TPK1 PARP10 IL6ST H3C6 RPL11 FAM184B SENP8 RAB43 KCTD9 PRKCH ZNF93 ENSA CORIN RPL7A ARFGEF2 ZRANB3 ANKRD39 EPSTI1 EXT2 NCSTN ZNF830 ATG4D RBM26 MVD SH3BP5L TNPO3 RC3H2 COPE TXNDC17 PGM5 DUSP28 EXOSC7 PITPNB CTDP1 MEPCE PPP6C UQCRC2 INTS4 FLCN ECHDC1 CNPPD1 NUP210L IFI35 PPP1CC NFXL1 CAB39L WRAP73 MRPL28 WWOX KIFC3 MSRB2 ELOVL1 ASPH NFX1 LAP3 PKM ZFAND2A DSE DDX24 PARP16 ZCWPW1 SMIM26 BORCS6 ZNF91 CEP83 ATF7IP CLCN2 GLTP PHACTR1 CCDC157 DHRS12 DNAJC3 USP54 IFI6 ICE1 EIF1 ABITRAM MSI2 PPP1R21 ARL17A MLX SLC45A2 NECTIN2 BRI3BP TMOD2 ATP13A3 GBP3 VWA5A ZNF587B TOLLIP ANAPC2 RCBTB2 HERC5 SCPEP1 STAT2 KNSTRN H3C13 ACO1 TRAF3IP3 HPS6 SNX11 CCDC9B WDR91 SFXN3 COL9A2 STARD3NL TFDP1 DNAH7 NIPAL1 SLC75A1 FNDC3A TFRC NACC2 MOK MAPK8IP2 CCDC150 ANKS3 TTC17 TCP11L1 TRABD TMCC1 MED29 PSMB10 MSH6 TTC38 EMP3 EMC9 H6PD KANSL3 RPS6 CCAR2 SMPD3 RPRD1A PWP1 HELB SAMHD1 PICK1 TMEM268 NPC1 STKLD1 SND1 SLC7A6 GALM C10orf105 EIF4ENIF1 HYAL3 ENY2 PRKCQ MBD2 HLA-DRB5 TRIM27 H3C14 PGS1 CCDC69 SPATA6 TTLL5 IFIH1 TMED5 LFNG FEZ2 MYO10 NAP1L5 DHX58 RPL4 CHST2 DDX31 CAST CABIN1 RETSAT TENT2 PPP2R3C SNX16 CYB5R1 MED16 IL10RA SLC71A2 DDX19A ATXN3 CORO1B ARHGAP44 HLA-DMB ELP3 DERL1 STX10 SLC61A1 ICA1 HEXB NUDT22 RBM12 SLC66A2 BCAS3 IQCB1 NACA KIAA0319L OAS2 RPL3 FRS2 CS NAAA BRAT1 E4F1 TRAPPC9 ABCC5 DDX60 CDIPT RTN4IP1 TBC1D7 PIP5K1B MTMR12 ISOC1 TEPSIN SLFN12 CNOT11 PANK3 RSRC1 PDLIM2 ABL2 PPP1R14B CYB5D2 NBPF14 FBXO30 GPR61 NAXE BRMS1 GM2A ALKBH2 HES4 CEP68 TNPO1 MTFMT CYB561D2 UCKL1 COMMD8 ORAI3 GRB10 AVIL RPS3A PSMC4 SLC35E3 POFUT2 ZNF605 CAPNS1 AGAP4 CLINT1 MTOR MTHFR VLDLR UNC93B1 SKAP1 NCKAP1L UBE2L3 ZNF138 CTSC OXA1L RBKS KMT5C RNF215 MTMR2 ZKSCAN4 DDHD2 ZFAND2B UBE2S RASSF1 PHF13 IKBIP LRRC75B RSBN1 BBX SERPINB8 ENKD1 TSPO RANBP2 MGAT1 TSSC4 ELK4 SLX4IP HEATR5A PSME3 MEIOC HUS1 TTC21A CYFIP1 DEF8 GLMP BAIAP3 ACTR3B CNOT2 DNAJB5 CAT PPP6R3 AQR API5 TCAIM LRP8 DUSP23 XPNPEP3 DUSP3 UBLCP1 TMTC2 LRRC42 PPP2R5B HM13 MTIF3 SLC37A2 AGAP6 ASNSD1 YIPF4 KYAT3 ARRDC1 MFN2 ARL6IP6 DGAT1 STRAP ANKRD37 GNL1 CKLF IFT56 EEF2 CHCHD1 TOMM40L SLC29A1 PPIP5K2 PHETA2 PIP4K2B SSNA1 ALKBH5 LDHA CD160 RPS11 PLD2 RCC1L HSPA9 ZNF66 CHIC2 OTUD4 DTD1 CLEC12A PPM1F PACC1 TUFT1 CMPK2 HLA-DRB1 RPL9 RSAD2 SYNCRIP TMEM216 PTCD1 C1orf74 GATB LHFPL2 KIAA0930 ALKBH4 ATAT1 NAB1 OSBPL9 BDP1 PBXIP1 ANXA5 SETD6 USP24 TRIM22 MCAT COQ7 CDADC1 DRC3 CMTR1 SCML4 ARFGAP3 GSTO1 ARPC4 PET100 RPL6 ARF5 SLC9D1 RPL19 RPL13A COQ8A SLC41A2 IFIT5 STAM RABEPK SORD ZSCAN16 DPP8 HSD17B4 LENG9 XRN1 LYPLAL1 RUSC1 KLHL21 RNF146 FBXW8 B3GALT4 COPS3 STAMBP GPAT4 SPIDR HFE PGM2 CNOT1 TPP2 MYO5C FUZ SF3A3 NBPF11 MIIP SCARB1 RNF43 GPD2 ELK3 XPR1 GLS ADAMTSL4 RRAGA PAPSS1 ELOB TIMM23 ADPRS POLR2C CHD6 PIK3C3 FHL3 KCNH3 MPC1 SNX2 ADORA2A LRRC8B CDC34 HRK HMBS ROM1 AMACR MAML2 COA1 TRIM5 NSMAF PGAM1 CLOCK PPP1R16A TMEM273 TTC9 EIF2AK2 CREB3L4 NANOS1 FKBP2 P2RX4 PUSL1 ATP5F1B PGP ESRRA FIG4 ZMYND8 CEP43 ATM LEPROT UBTD1 IFI44L WDR7 C1GALT1 GCFC2 KBTBD11 CLN6 TXNDC12 VPS33B GPR65 EPG5 FYN STK16 TTC4 SRPK1 ING2 NPRL3

Column: 13059_2017_1156_MOESM7_ESM.xlsx-Monocytes-Ensembl_ID
Genes (69): DNMT3A PDGFRB FHL3 DGKG S100A7A MAD1L1 CDK20 RPTOR SLC1A5 LSM5 PPP1R17 TMEM63A WNT5B GALNT9 RNASE1 PLEC SPATC1 MEIS1 SNX29 DOK3 PGLYRP4 KLRK1 PPT1 HMHB1 ANKRD66 MSR1 HIVEP3 ALK PODNL1 P2RX1 ATP1A2 GRAMD2B SORCS2 RAMP1 GPBAR1 KLK10 BSDC1 RARA GLIPR1 PIPOX ALDH3B1 MATCAP2 ABTB2 HTR1B TNIP3 BABAM2 WDFY4 FCHO1 CFLAR MEF2D FCER1G C12orf71 GHRL CYBRD1 GGCX RYR1 COL23A1 ACTR3 GXYLT2 TRERF1 TTC3 KLHL30 NCOR2 KRT80 ICAM4 SLC49A3 DGKZ EXOC2 PARVG

Column: 13059_2017_1156_MOESM7_ESM.xlsx-Monocytes-HGNC_symbol
Genes (74): SF3B3 GHRL CDK20 C12orf71 MATCAP2 PPT1 WDFY4 GXYLT2 KLC2 KLHL30 ALK ATP1A2 P2RX1 EXOC2 PGLYRP4 LSM5 DOK3 TMEM63A AZU1 RPTOR DNMT3A TRERF1 HIVEP3 SORCS2 FCHO1 SLC49A3 DGKG PDGFRB DGKZ ACTR3 NCOR2 FCER1G SBNO2 ALDH3B1 HTR1B GGCX KLK10 FHL3 PIPOX KRT80 CYBRD1 GPBAR1 SNX29 PPP1R17 RAMP1 HMHB1 COL23A1 GRAMD2B MEIS1 MEF2D S100A7A GLIPR1 GALNT9 ABTB2 BSDC1 PODNL1 CFLAR SLC1A5 MED11 KCNE1 WNT5B RARA TNIP3 ICAM4 RYR1 BABAM2 KLRK1 PLEC MSR1 MAD1L1 SPATC1 TTC3 PARVG CBS

Column: 13059_2017_1156_MOESM7_ESM.xlsx-Neutrophils-Ensembl_ID
Genes (144): NIPAL4 B3GNT7 C3AR1 TRAF2 HTRA3 KDM4B CUL5 AFAP1 DYNAP PKMYT1 DGCR6L ETV2 CEACAM8 UBE2I NCK2 MIDN HTR3A PPT1 RADIL FARS2 FHL3 GLT1D1 AARS2 CCDC81 CLC ARHGAP24 PINX1 KCNJ15 PTX4 CHI3L1 HIPK2 SIGLEC9 COL9A3 BAHCC1 MICALL2 MKX ATP4B P2RY6 KIFC3 ADAM8 SYNPO2 PNPLA2 IFNLR1 ATG7 OVOL1 RBPJ PLEC SRGAP3 PKNOX1 ANXA3 RABL6 EXOC2 WNK1 RASAL3 PLXNB2 STK38L WDR86 TESMIN TMEM242 NADSYN1 PDSS1 TRIO PRDM2 SERPINB2 USHBP1 GNG7 ARAP3 COMMD10 SLPI SIRPG GJB2 CEP85 CCKBR DOCK10 CSGALNACT1 SEC62 ICA1 POLE SLFN13 PLPP3 SHCBP1 EHD1 S100A8 MYO3B UBE2W PIP4K2C RIN1 CDH15 SLC9D1 JPH3 PCGF3 LYG2 RAB35 OTUB1 CLCN7 TMEM235 NR2F2 MYLK3 KREMEN1 KRTAP5-9 GRB10 CDA ASH1L VAMP1 RAB37 SORCS2 COL23A1 ZDHHC5 PACSIN3 RAB3IL1 ARHGAP26 GALNT9 PTPRE PRKAR1B CCDC88C SUN5 AGTRAP MAPKAPK2 EYA1 CSNK1D CRACR2A BLVRA NOD2 ATXN2 CYB5R2 MAD1L1 GTF2IRD1 STON1-GTF2A1L NFIC COL4A1 MFN2 AOC1 SLC75A1 WHRN CHCHD2 CPEB4 AQP5 RPS6KA2 SOX12 ADAMTS14 TMEM51 IPCEF1 TTC36 ITGA2B

Column: 13059_2017_1156_MOESM7_ESM.xlsx-Neutrophils-HGNC_symbol
Genes (166): SLC75A1 S100A8 KREMEN1 TRIO COL4A1 RIN1 PLPP3 PRTN3 CEP85 PKNOX1 RAB35 PINX1 ARHGAP26 MAD1L1 CCDC88C TRAF2 HOXC4 ARAP3 RABL6 AGTRAP GLT1D1 ATG7 MICA CYB5R2 RPS6KA2 STK38L ANXA3 HIPK2 KCNJ15 CBS OVOL1 HTR3A KANSL1 RASA3 GSDMD CLCN7 VPS28 COL23A1 PLXNB2 PPT1 TSBP1 GNG7 TESMIN ITGA2B UBE2W DOCK10 IFNLR1 RAB3IL1 PRKAR1B ATP4B KRTAP5-9 POLE ABCC1 SRGAP3 MAPKAPK2 WNK1 EHD1 ASH1L SYNPO2 PTX4 CDA TMEM51 JPH3 MICALL2 SIRPG SERPINB2 ZFYVE19 CHCHD2 WHRN GALNS ERICH1 GABBR1 PTPRE MIDN CRACR2A SEC62 VAMP1 CEACAM8 PLEC ATXN2 COMMD10 ADAMTS14 GTF2IRD1 NFIC TMEM242 BAHCC1 EXOC2 PDSS1 AFAP1 ETV2 PRDM2 NOD2 GJB2 KDM4B CFAP43 WDR86 PKMYT1 CDH15 MKX B3GNT7 EYA1 FARS2 MYLK3 SOX12 HTRA3 COL9A3 LYG2 MFN2 NCK2 RADIL USHBP1 RASAL3 SLPI CHI3L1 CSNK1D OTUB1 GALNT9 ITGB1BP1 CCDC81 PNPLA2 SLC9D1 NIPAL4 SHCBP1 P2RY6 CCKBR SLFN13 RAB37 PACSIN3 NR2F2 DYNAP BLVRA FHL3 KIFC3 AARS2 RBPJ ARHGAP24 SORCS2 CUL5 IPCEF1 TXNDC5 ZDHHC5 STON1-GTF2A1L LPCAT1 CES1 MEGF11 SIGLEC9 PIP4K2C DBNDD2 TTC36 PCGF3 CPEB4 C3AR1 UBE2I AQP5 CLC DGCR6L ENTREP3 GRB10 NDUFS2 ICA1 SUN5 PTPRN2 MYO3B RAB11FIP3 ADAM8 CTNS

Column: 13059_2017_1156_MOESM7_ESM.xlsx-T_cells-Ensembl_ID
Genes (25): MAN1C1 DUSP7 H6PD ITGB2 HIVEP3 HTR2A DDX60L ASCC2 CLEC4A MAD1L1 PTK2B DERA ANKRD13B LRP11 UBXN10 POC1A SLC25A22 MAST3 SHB CRYGN RAD51B LRP5 CBFA2T3 SLC44A2 HIPK2

Column: 13059_2017_1156_MOESM7_ESM.xlsx-Monocytes_neutrophils-Ensembl_ID
Genes (187): CLEC2A KIF22 ARMC5 RCAN1 H1-0 NCOR2 TRAM1 RASSF1 FBXO5 MYH13 GAB1 ZNF208 ADAMTS5 POLQ MBP ZNF92 ZNF8 SPAG1 SYNGR1 FKBP14 GLRX3 STRA8 LEKR1 SH3PXD2A VTCN1 CCDC57 CCND2 EIF4ENIF1 ZNF138 ZNF816 GTF2IRD1 SPAM1 EVA1B YJEFN3 STARD13 AP3B2 TRIM62 SKAP2 RAB3D GLT1D1 FHIP2A ALDH7A1 NFIL3 PNPLA1 SLC44A2 CD44 MATCAP1 SOX30 CHD1L KCTD5 CYP11B1 CACNA1B LAMB2 ATAD2 NCK2 CYP3A5 MED13L IGSF3 ALDH1L1 ADGRF3 CAB39 BUB1 ANKRD53 SEMA5B DLAT GMFB ZBTB49 B4GALNT1 WDR55 TNP2 GPRC5C C12orf76 MAML1 STK32C TTC29 CIMIP4 WDFY1 PHOSPHO1 MME RNF135 ANKRD13A EIF4H CELF1 LRP8 OR2B11 TMEM119 TNS1 NDUFAF5 STK39 GH2 MARCHF1 DENND2D ANP32E VCPKMT NBR1 RTF2 LGALS8 ASRGL1 TFIP11 GNPTAB DPP8 POLR2A UBTD2 ADGRG6 NELL1 SORD KLC2 SLC29A2 HIVEP3 ELP6 RWDD4 MYLIP PCGF3 EFCC1 ATRIP NMNAT1 RYR2 KRT83 EMX1 SLC16A14 ABCB4 FAM133B LDLRAD4 MPZL1 PLSCR5 ADAMTS6 UBR4 SLC24A4 DLC1 FNDC3B IKZF1 SMG7 ADGRA2 PPP2R5A SV2C KCNH7 TAS2R3 PALD1 NXPH4 BCL11B SPATA31F1 UBE3C ABO TMEM243 NAALADL1 AGPS SHTN1 PTP4A1 MLX CTNNA2 CACNA1D HOOK3 GPNMB WDR82 CRY2 THYN1 RAMP1 NFKB2 SLC25A13 PRSS37 RAP1GAP2 SH3TC2 ANKS1A PGGT1B VPS37B APOL1 PPP1R12B ELOVL5 PYY UST LPAR1 DDC NBPF3 FRAS1 LRRC34 DPEP3 NKAPL ASAP2 MS4A6E GMCL1 LDB1 STOX2 ST3GAL1 NADSYN1 MAD1L1 RICTOR PLVAP

Column: 13059_2017_1156_MOESM7_ESM.xlsx-Monocytes_neutrophils-HGNC_symbol
Genes (233): ANKRD53 SLC12A2 ST3GAL1 BRCA1 SKAP2 DPP8 ASRGL1 PLSCR5 RCC2 RASSF1 RNF135 DCTN5 KCNH7 TMEM119 RPH3AL BUB1 WDFY1 STK39 MED13L PALD1 CAB39 TSBP1 ZNF85 YIF1B ANP32E KRT83 NBR1 RAMP1 ELOVL5 CYP3A5 BABAM2 ZNF8 OR2B11 NR2F2 RBFOX2 GMCL1 SLC16A14 KCTD5 H1-0 ZNF208 CRY2 RYR2 CCDC57 FRAS1 ARMC5 SH3TC2 NDUFA3 POLR2A GNPTAB APOL1 SH3PXD2A ATAD2 THYN1 RTF2 FBXO5 DPEP3 HLA-F PPP1R12B SLC2A11 HLA-DRA PPP2R5A DDC GPRC5C GLRX3 ZNF92 MYH13 TRIM62 FAM133B EMX1 TMEM243 HLA-DMB NDUFAF5 RAB3D SORD DLC1 GH2 NCOR2 NXPH4 PPT2 PNPLA1 FKBP14 UBTD2 LDB1 AGPS RBBP4 HELQ GPNMB NFIL3 SV2C LAMB2 SYNGR1 C12orf76 STK32C STOX2 CIMIP4 ZBTB49 NKAPL MIF STRA8 PHOSPHO1 GTF2IRD1 ZNF138 ZCCHC17 MLX ALDH1L1 WDR55 CARF YJEFN3 FHIP2A ADGRA2 RAP1GAP2 TTC29 NUP188 MADD CHD1L KLC2 ATRIP MPZL1 TUBGCP3 EIF4H PRSS37 TNP2 CD44 ALDH7A1 ABO DUSP29 MEGF11 SLC29A2 MAB21L1 CYP11B1 VTCN1 LRP8 SHTN1 ADGRG6 MAD1L1 PSENEN VPS37B IGSF3 ST13 AP3B2 ARMC10 ADGRF3 EFCAB7 NMT1 SPAG1 SLC25A13 ATP5PF TP53RK SMG7 TSSK2 LDLRAD4 TNS1 CELF1 POLQ UBR4 TRIM6-TRIM34 H2BC26 STARD13 ANKRD13A MME NELL1 HSPB6 GAB1 EIF4ENIF1 LGALS8 MS4A6E NCK2 UBE3C CISD1 PCGF3 ARHGAP11A ANKS1A ADAMTS5 PGGT1B SLC24A4 TAS2R3 ELP6 ACOT11 SLC44A2 GMFB HIVEP3 CCND2 SPAM1 SEMA5B PYY HOOK3 RICTOR AFAP1 NBPF3 CLEC2A BCL11B HSPA1L TFIP11 FNDC3B ABCB4 HNRNPA1 EFCC1 LRRC34 SOX30 KIF22 IKZF1 TMEM167A ASAP2 MATCAP1 DENND2D KLF3 RCAN1 ZNF816 MTERF4 VCPKMT AGPAT1 ADAMTS6 GLT1D1 PLVAP LPAR1 LEKR1 TRIM27 SPATA31F1 WDR82 NOSTRIN EVA1B NFKB2 MBP JMJD7-PLA2G4B RWDD4 B4GALNT1 TRAM1 DLAT MYLIP PTP4A1 MAML1 OR4C16 UST

Column: 13059_2017_1156_MOESM7_ESM.xlsx-Monocytes_T_cells-Ensembl_ID
Genes (164): PCDH7 ADCY4 LIPA EHD1 ISL1 DGKZ CLCN1 DENND2B SVEP1 SLC11A1 PRKAG2 ZFHX3 MFSD2A MAGI2 VAX1 CDH2 ICAM2 POU3F3 INAVA MBP NADK ARHGEF7 CACNA1C ZGPAT CD59 MAPKAPK2 MARK2 DRC9 NOD2 TRRAP SPNS2 COASY MAPK8IP1 IL6R FGR OPRD1 HRH3 TTC38 PDE4A RPTOR ZDHHC14 RALYL MICU3 SETD1B STMP1 MPRIP TOM1L2 CEBPE DTNBP1 SPAG4 PFKFB3 PARP4 ST6GAL2 P2RX1 MAL2 PGLYRP1 CHI3L1 SLC28A3 SORCS3 KCNK2 GRK5 ACTN1 ECRG4 MIB2 L3MBTL4 CACNA2D1 GGA3 CD247 RWDD3 MYO1D OSBP2 ATP2C2 RNASE1 KANSL3 DENND2D CBFA2T3 GRPEL2 MYDGF LEF1 CTSZ LDLRAP1 ZNF385A GSE1 GABRA5 MTNR1A LYPD8 DSCAM CMIP NMT1 ZSCAN18 MYO1G DOCK1 GDA PRKCE ATP11A BCL6 RFX1 CERK SORL1 MROH7 RGS14 TGFBI CLPB SH3BP4 GNAI1 SERTM1 TMIE UBR4 LRP3 GNLY MT1M ERGIC1 ZNF471 GBX2 IRS2 RAB38 RET BANP SSU72 TTYH3 LTBP3 ZNF608 ZNF710 ZNF416 LYPD6 TUSC3 TTC39C C5AR2 MAFG GSX1 SSBP3 ARRDC4 BTRC CHL1 ITPR3 DEXI TMPRSS9 MEF2D SORD DNMT3A SHLD1 TRPM2 CLYBL LRMDA ADGRA3 RARA RAB34 SDF4 CRMP1 MAD1L1 MS4A3 MOB3A ERICH6B PGLYRP2 EPB41L3 SBF1 IQCE LCLAT1 FAT1 SLC29A3 HDAC4 BTBD3 CEACAM6 MEFV

Column: 13059_2017_1156_MOESM7_ESM.xlsx-Monocytes_T_cells-HGNC_symbol
Genes (183): LCLAT1 POU3F3 NKAIN3 DNMT3A ZGPAT APBA2 MTNR1A TTC38 GGA3 NOD2 DEXI LDLRAP1 VAX1 ATP2C2 SORD ADGRA3 MYO1D PFKFB3 ERGIC1 SEPTIN9 PRKCE MAFG P2RX1 CCDC92 CTSZ RGS14 SERTM1 PGLYRP2 BASP1 GBX2 MPRIP ECRG4 RPTOR FAT1 GRK5 CTDP1 MYO1G MOB3A MROH7 LRMDA PCDH7 STMP1 SSU72 DOLK ARHGEF7 ZFHX3 COL4A1 TJP1 RFX1 NOTCH4 LIPA GSE1 PARP4 MYDGF ADORA3 CEBPE SERPINF1 SLC11A1 ST6GAL2 GRPEL2 DTNBP1 DGKZ GPER1 UBR4 LYPD6 RAB38 MEFV PGLYRP1 BTBD3 DENND2B ZNF471 SORL1 RARA MACF1 ZNF608 SVEP1 MAP3K14 CD247 TUSC3 C5AR2 PRKAG2 HDAC4 GABRA5 ICAM2 LTBP3 EPB41L3 LEF1 PDE4A NMT1 RET SPNS2 TOM1L2 CHI3L1 IL6R KCNQ1 KCNK2 CBFA2T3 SPAG4 MAPK8IP1 GNLY TTC39C HRH3 DSCAM CERK CLYBL MS4A3 DEFA1B CEACAM6 KANSL3 VSTM1 CLPB ISL1 MT1M TTYH3 SETD1B CRMP1 MICU3 CMIP SLC29A3 SF3B3 OPRD1 SHLD1 MARK2 ZDHHC14 RAB34 COASY RWDD3 LSM14A BTRC DENND2D GDA LRP3 MAPKAPK2 TMPRSS9 TRPM2 ACTN1 ATP11A ZSCAN18 SLC28A3 SDF4 ZNF416 ELANE SH3BP4 PRTN3 TRRAP TMIE ARRDC4 ZNF783 IRS2 ITPR3 RALYL MAD1L1 DOCK1 INAVA FGR SBF1 MAL2 DRC9 ZNF385A SSBP3 IQCE ZNF710 CHL1 SORCS3 CLCN1 MAGI2 INSYN2A CD59 BCL6 CDH2 ADCY4 MFSD2A MEF2D TGFBI OSBP2 ERICH6B KLF13 MBP L3MBTL4 EHD1 MIB2 GSX1 BANP

Column: 13059_2017_1156_MOESM7_ESM.xlsx-Neutrophils_T_cells-Ensembl_ID
Genes (130): SYNJ2 KLHL27 CPNE6 PRKRIP1 MEF2D CHIT1 CD300LB ZFPM1 TTYH3 RPL22L1 SPPL2B CACNA2D4 RGS12 ABHD17A RHBDF2 RPTOR FGF12 CD101 HDAC4 COX6A1 KIAA0930 CD48 KCNA3 HIP1 C2CD2L TRAF1 UBTD1 XXYLT1 GPR35 FAM193A SLC67A2 BAHCC1 UCK2 IRAG1 FYB1 MAEA RPS6KA2 CSF2RB MLKL CXCL17 PLCH1 SFTPD JDP2 RNASE10 S100A2 PLEC CEACAM8 ABTB3 S100A10 TLN2 CPNE2 THADA TMEM92 RRP12 ACIN1 SYNPO2 ANTXRL PYROXD2 ICAM3 TESC ST14 IRF5 INF2 PRKCZ FES TREX1 BAIAP2 ARHGEF10L GHDC PPFIBP2 TOM1L2 LRG1 AMPD3 CHST12 DBF4B PYGO2 NFIC SLC49A3 D2HGDH ZNF668 BFSP2 SERINC5 CUX1 COTL1 SIPA1 MSI2 ISG20 FCN3 SH3BP4 GRK2 IL19 CLHC1 DENND3 SLC22A23 CD244 INPP5E GAS7 NINJ2 FUT4 IPO7 RAD9A STK24 TK1 MYADM UNC93B1 OR51I1 UROS SELPLG PXMP2 ATP8A2 AGO2 ATP2A2 SORL1 AHRR FBXL18 BHLHE40 CYFIP2 SYNGR3 PDE4D ZNF385A AHDC1 KNDC1 SIGLEC9 EDEM1 S100A8 CPT1A TGOLN2 ABLIM3 FKRP ZFHX3

Column: 13059_2017_1156_MOESM7_ESM.xlsx-Neutrophils_T_cells-HGNC_symbol
Genes (141): TESC ATP8A2 TMEM92 SYNGR3 RNH1 SLC22A23 ZNF668 EDEM1 MLKL SPPL2B FCN3 CXCL17 PXMP2 ABTB3 AGO2 ISG20 CD300LB DENND3 INF2 C10orf105 KIAA0930 HIP1 S100A2 S100A10 UCK2 CPT1A UNC93B1 SORL1 D2HGDH CSF2RB CD101 ATP2A2 CHIT1 KNDC1 TREX1 MICA FUT4 IRAG1 CUX1 CD244 FES HDAC4 SELPLG PRKRIP1 FKRP STK24 RPL22L1 TOM1L2 TBCD UROS ABLIM3 RHBDF2 ZFPM1 RPTOR PYROXD2 IFI27 ARHGEF10L DBF4B SFTPD GAS7 GPR35 S100A8 UBTD1 MSI2 BAIAP2 ZFHX3 KLHL25 SERINC5 ZNHIT1 TRAF1 SLC12A7 TRIM39 MEF2D JDP2 SIPA1 C2CD2L PYGO2 ACIN1 OR51I1 GRK2 RPS6KA2 SYNJ2 AHDC1 IL19 TGOLN2 IPO7 COTL1 THADA PDCD1 CPNE6 ANTXRL ST14 CHST12 CYFIP2 TLN2 AHRR FBXL18 FYB1 CEACAM8 PDE4D MAEA LRG1 ZMYND8 TK1 SIGLEC9 GHDC RAD9A COX6A1 AMPD3 FAM193A XXYLT1 SYNPO2 INPP5E GPER1 OVCA2 PPFIBP2 PLEC BHLHE40 IRF5 CLHC1 BFSP2 ABHD17A SLC49A3 PLCH1 RGS12 NFIC RRP12 ICAM3 FGF12 PRKCZ CD48 SH3BP4 KLHL27 TTYH3 MYADM SLC67A2 NINJ2 ZNF385A BAHCC1 CPNE2 CORO1B

Column: 13059_2017_1156_MOESM7_ESM.xlsx-Common-Ensembl_ID
Genes (79): COL6A3 CST9L MAN2B1 LIF IL5RA FBXO27 ELMO1 INPP5A SLC37A1 ZNF718 SLX9 JPH3 EPS8L1 MYH15 MYRIP LGALS7 SEMA5B AIRIM NFASC STARD7 OR2L13 ABCA1 PROZ LGI3 LCLAT1 MAGI2 DUSP22 UBE2H OVGP1 ZNF714 STK32B FAM228B MRPS18A ADAMTSL2 GPR88 KNDC1 S100A14 HSPA12A HEXD JRK BANP ATP11A ABCA3 FAM187B HEPHL1 MAML2 ADARB2 CYP2E1 VPS26C OSBPL5 STK32C SLC36A3 LHX6 SORBS2 TTC22 TBC1D16 NINJ2 HOOK2 JAKMIP3 RGS14 AKR1C2 PM20D1 EYA4 GALNT9 CCS GDAP2 FRMD4A CASR MAK16 PGGHG PTGER3 PIEZO1 MRI1 SLC23A2 TAS2R60 DOCK1 SMOC2 PFKP SDK1

Column: 13059_2017_1156_MOESM7_ESM.xlsx-Common-HGNC_symbol
Genes (99): SDHA DUSP22 JAKMIP3 PIEZO1 JPH3 SLC23A2 PTGER3 ATP11A GDAP2 TBC1D16 HSPA12A PROZ FAM187B PFKP NINJ2 JRK NFASC LCLAT1 VPS26C AKR1C2 SLC37A1 LGI3 HLA-DQB2 MRI1 COL11A2 HLA-DPA1 SMOC2 MSLN UBE2H NFYA S100A14 ARHGEF10 CST9L SDK1 PGGHG MRPS18A ADAMTSL2 HEPHL1 ATP9B MAML2 SEMA5B HLA-DQB1 ELMO1 TAS2R60 INPP5A AIRIM OSBPL5 BANP MYRIP STK32B CASR SLX9 CCS RGS14 PSORS1C1 HEXD FBXO27 MYOM2 KNDC1 LOC391322 HOOK2 ABCA3 TSBP1 GALNT9 OR2L13 MAGI2 ZNF714 IL5RA EPS8L1 STK32C DOCK1 FAM120B CYP2E1 FRMD4A HLA-C MYH15 ADARB2 STARD7 COL6A3 GPR88 PTPRN2 LHX6 TTC22 SORBS2 FAM20C HLA-DRB1 SLC36A3 OVGP1 MAK16 ABCA1 EYA4 MAN2B1 ERICH1 LIF RPH3AL ZNF718 PM20D1 LGALS7 HLA-DPB1
